Paper: PMC8904547
Source: Rummagene, which extracts columns of genes from supplementary tables. Genes are given as human symbols even where the study used another organism, and not in the table's order.

Column: 41598_2022_Article_7893.nxml--Primer_pair
Caption: 18S rRNA was evaluated as an internal control. Primer sequences are shown in Table **3**  List of primershCGβGDF15Ang1Ang2IP10sFlt1TNFαIL8IL1BFGF2VEGFACOX1COX2COX3ND1CYTBLHCGRHuman mtDNAHPRT
Genes (12): CXCL8, FGF2, GDF15, HPRT1, IL1B, LHCGR, MT-CO1, MT-CO2, MT-CO3, MT-CYB, MT-ND1, VEGFA
